Paper: PMC9792780
Source: Rummagene, which extracts columns of genes from supplementary tables. Genes are given as human symbols even where the study used another organism, and not in the table's order.

Column: DataSheet1.docx-0-Gene
Caption: Click here for additional data file
Genes (55): P2RX7, NLRP3, HMGB1, PANX1, PDIA3, AIM2, IL6, CCR2, TLR8, CXCR3, ANXA1, BAX, P2RY2, TLR7, CASP8, CXCR2, PIK3CA, BCAP31, TLR4, IL17RA, TLR3, CALR, PRF1, TLR9, TFAM, RIGI, EIF2AK3, LY96, ENTPD1, ZBP1, BECN1, ROCK1, IL10, IL1B, CXCL1, CCL2, LAMP1, ATG5, TNF, IL1R1, FPR1, HSP90AA1, IL17A, AGER, IFNAR1, IFNG, CLEC9A, HSPA4, LRP1, TLR2, CXCL10, BAK1, YKT6, IFIH1, ATG7

Column: DataSheet1.docx-1-Unnamed_0
Caption: Click here for additional data file
Genes (18): P2RY2, YKT6, IL1B, TLR4, CALR, CLEC9A, TLR3, IL1R1, CCL2, ANXA1, CXCR3, CXCR2, PIK3CA, ZBP1, RIGI, LRP1, BAX, AIM2
